Paper: PMC11656930
Source: Rummagene, which extracts columns of genes from supplementary tables. Genes are given as human symbols even where the study used another organism, and not in the table's order.

Column: 12859_2024_Article_5985.nxml-Table_5-RBP
Genes (10): QKI, SF3B1, AGO2, SF3B4, PRPF8, KHSRP, SFPQ, HNRNPK, KHDRBS1, SF3A3

Column: 12859_2024_Article_5985.nxml-Table_6-RBP
Genes (10): PCBP1, AGO1, FKBP4, SERBP1, NIP7, PHF6, AGO2, PCBP2, HNRNPK, IGF2BP3

Column: 12859_2024_Article_5985.nxml-Table_7-RBP
Genes (10): CSDE1, ZNF800, NIPBL, CPEB4, SLBP, METAP2, APOBEC3C, SERBP1, TIAL1, SDAD1

Column: 12859_2024_Article_5985.nxml-Table_8-Unnamed_0
Genes (15): CSDE1, IGF2BP1, ZNF800, APOBEC3C, YBX1, NIPBL, SLBP, METAP2, TIAL1, HSPA1B, SSB, CPEB4, SYNCRIP, SDAD1, SERBP1

Column: 12859_2024_Article_5985.nxml-Table_9-RBP
Genes (10): NIP7, SERBP1, FXR2, SRSF9, IGF2BP2, FAM120A, IGF2BP3, SLTM, XRN2, BCCIP
